Source: Rummagene, which extracts columns of genes from supplementary tables. Genes are given as human symbols even where the study used another organism, and not in the table's order.

Genes (7): ARMC10, CLIC1, PPIA, SSX2, SSX4, TSPY1, UBD
Column: pone.0085170.s001.xlsx-HCC_upregulation_protein-Genesymbol
Caption: UniProtKB-Swiss-Prot/TrEmbL. The detailed information on these HCC significant genes and proteins is described in **Table S1**  Detailed information on these hepatocellular carcinoma (HCC) significant genes and proteins. (XLSX)  Click here for additional data file

Paper: PMC3877332
